Paper: PMC6856888
Gene lists read by software from the paper's tables and supplementary files (Rummagene). Names were converted to human gene symbols, whatever the organism studied; row order is not kept.

Column: jcav10p6599.nxml--Enzyme
Caption: values of individual enzymes were further investigated in ccRCC patients. As illustrated in table **4**  Correlation of multiple catabolic enzymes mRNA expression with overall survival in different gender of ccRCC patients (n=530)ACLYmaleACCFASNSCDCPT1AHDHAHDHBACAT1
Genes (5): FASN ACAT1 SCD CPT1A ACLY

Column: jcav10p6599.nxml--Gene
Genes (8): ACACA ACLY FASN HADHA HADHB ACAT1 CPT1A SCD
